Source: Rummagene, which extracts columns of genes from supplementary tables. Genes are given as human symbols even where the study used another organism, and not in the table's order.

Genes (9): CACNG2, DRD2, FURIN, HLA-C, HS6ST3, NLGN1, PDE4B, SLC6A9, SOX5
Column: 41380_2022_Article_1828.nxml--Nearest_gene_distance_to_index_SNP_in_kb

Genes (23): ACVR1, ADM, AMPD3, ANPEP, AP3S2, CSMD1, EIF4G2, ESR1, HDDC3, HLX, IDH2, IQGAP1, IRAG1, LYVE1, MIA3, NLGN1, RNF141, SNRPN, TAF1A, TMEM41B, UNC45A, UPP2, ZNF710
Column: 41380_2022_1828_MOESM2_ESM.xlsx-ST5-Supplementary_Table_5_Genes_implicated_in_SD_via_positional_eQTL_or_chromatin_interaction_from_SNPs_associated_with_SD_with_p-value_less_than_5x10-6; 41380_2022_1828_MOESM2_ESM.xlsx-ST5-Unnamed_1
Caption: relevant codes. The diagnosis codes used to define SA are provided in Supplementary Table **S1**  Supplementary Table

Genes (24): ACVR1, ADM, AMPD3, ANPEP, AP3S2, CSMD1, EIF4G2, ESR1, FNDC3A, HDDC3, HLX, IDH2, IQGAP1, IRAG1, LYVE1, MIA3, NLGN1, RNF141, SNRPN, TAF1A, TMEM41B, UNC45A, UPP2, ZNF710
Column: 41380_2022_1828_MOESM2_ESM.xlsx-ST5-Unnamed_8
Caption: relevant codes. The diagnosis codes used to define SA are provided in Supplementary Table **S1**  Supplementary Table

Genes (145): ABT1, AMBRA1, ARFGAP2, ARHGAP1, ARTN, ATG13, ATP6V0B, B4GALT2, BLMH, BTN1A1, BTN2A1, BTN2A2, BTN3A1, BTN3A2, BTN3A3, BZW1, CACNG2, CASP10, CASP8, CCDC24, CFLAR, CKAP5, CLK1, CREB3L1, CSTPP1, DCC, DCUN1D5, DGKZ, DOCK1, DPH2, DYNC2H1, ECE1, ERC2, F2, FES, FLACC1, FOXP1, FURIN, GET1, GPX6, H1-1, H1-5, H2AC11, H2AC13, H2AC14, H2AC15, H2AC16, H2AC17, H2AC4, H2AC6, H2AC7, H2BC11, H2BC13, H2BC14, H2BC15, H2BC17, H2BC3, H2BC5, H3C1, H3C10, H3C11, H3C12, H3C2, H3C3, H3C4, H3C8, H4C1, H4C11, H4C12, H4C13, H4C2, H4C4, H4C5, HAX1, HFE, HMGN4, HS6ST3, HYCC2, IGSF9B, IPO13, ITSN1, KLF7, LAMA2, LCA5L, LRP4, MEGF11, METTL21C, MYH11, MYO18A, NDUFB3, NIF3L1, NKAPL, OR14J1, OR2B2, OR2B3, OR2B6, OR2J1, OR2J2, OR2J3, OR2W1, PACSIN3, PCLAF, PDE4B, PGBD1, PIPOX, POM121L2, PPIL3, PRSS16, ROPN1B, SCAND3, SDK1, SEMA6D, SH3BGR, SLC17A2, SLC6A4, SLC6A9, ST3GAL3, STARD13, TAFA2, TAFA5, TCF4, TMIGD1, TRAK2, TRIM27, TRIM38, TRIP4, UBAP2L, UGGT2, UXS1, WWOX, ZKSCAN3, ZKSCAN4, ZKSCAN8, ZNF165, ZNF184, ZNF311, ZNF322, ZNF391, ZNF408, ZNF609, ZSCAN12, ZSCAN16, ZSCAN23, ZSCAN31, ZSCAN9
Column: 41380_2022_1828_MOESM2_ESM.xlsx-ST7-Unnamed_1
Caption: relevant codes. The diagnosis codes used to define SA are provided in Supplementary Table **S1**  Supplementary Table

Genes (146): ABT1, AMBRA1, ARFGAP2, ARHGAP1, ARTN, ATG13, ATP6V0B, B4GALT2, BLMH, BTN1A1, BTN2A1, BTN2A2, BTN3A1, BTN3A2, BTN3A3, BZW1, CACNG2, CASP10, CASP8, CCDC24, CFLAR, CKAP5, CLK1, CREB3L1, CSTPP1, DCC, DCUN1D5, DGKZ, DOCK1, DPH2, DYNC2H1, ECE1, ERC2, F2, FES, FLACC1, FNDC3A, FOXP1, FURIN, GET1, GPX6, H1-1, H1-5, H2AC11, H2AC13, H2AC14, H2AC15, H2AC16, H2AC17, H2AC4, H2AC6, H2AC7, H2BC11, H2BC13, H2BC14, H2BC15, H2BC17, H2BC3, H2BC5, H3C1, H3C10, H3C11, H3C12, H3C2, H3C3, H3C4, H3C8, H4C1, H4C11, H4C12, H4C13, H4C2, H4C4, H4C5, HAX1, HFE, HMGN4, HS6ST3, HYCC2, IGSF9B, IPO13, ITSN1, KLF7, LAMA2, LCA5L, LRP4, MEGF11, METTL21C, MYH11, MYO18A, NDUFB3, NIF3L1, NKAPL, OR14J1, OR2B2, OR2B3, OR2B6, OR2J1, OR2J2, OR2J3, OR2W1, PACSIN3, PCLAF, PDE4B, PGBD1, PIPOX, POM121L2, PPIL3, PRSS16, ROPN1B, SCAND3, SDK1, SEMA6D, SH3BGR, SLC17A2, SLC6A4, SLC6A9, ST3GAL3, STARD13, TAFA2, TAFA5, TCF4, TMIGD1, TRAK2, TRIM27, TRIM38, TRIP4, UBAP2L, UGGT2, UXS1, WWOX, ZKSCAN3, ZKSCAN4, ZKSCAN8, ZNF165, ZNF184, ZNF311, ZNF322, ZNF391, ZNF408, ZNF609, ZSCAN12, ZSCAN16, ZSCAN23, ZSCAN31, ZSCAN9
Column: 41380_2022_1828_MOESM2_ESM.xlsx-ST7-Unnamed_8
Caption: relevant codes. The diagnosis codes used to define SA are provided in Supplementary Table **S1**  Supplementary Table

Genes (17): CER1, CPQ, DRG1, EIF4ENIF1, KIAA2013, LIMK2, LYVE1, NRBF2, PIK3IP1, RNF185, ROBO2, SAA1, ZNF28, ZNF468, ZNF710, ZNF816, ZNF816-ZNF321P
Column: 41380_2022_1828_MOESM2_ESM.xlsx-ST10-Supplementary_Table_10_MAGMA_Gene-level_association_analyses
Caption: relevant codes. The diagnosis codes used to define SA are provided in Supplementary Table **S1**  Supplementary Table

Genes (17): CER1, CPQ, DRG1, EIF4ENIF1, KIAA2013, LIMK2, LYVE1, NRBF2, PIK3IP1, RNF185, ROBO2, RPS17, SAA1, ZNF28, ZNF468, ZNF710, ZNF816
Column: 41380_2022_1828_MOESM2_ESM.xlsx-ST10-Unnamed_9
Caption: relevant codes. The diagnosis codes used to define SA are provided in Supplementary Table **S1**  Supplementary Table

Genes (97): ACVR1, ADM, ALDOC, AMPD3, ANKRD13B, ARRDC1, BATF2, BRD10, CACNA1B, CARD9, CBX7, CDC42EP2, CDCP2, CDH12, CFL1, CORO6, CPT2, CTNS, CYB5R5, CZIB, DNAJC19, DNLZ, DPH7, EHBP1L1, EHMT1, EIF4E3, EIF4G2, ENTPD8, ENTR1, ESR1, EXD3, FAM89B, FBXO39, FRMD8, FXR1, GAL3ST3, GLIS1, GPBP1L1, GPR27, GPSM1, GRID2, GRIN1, INPP5E, IRAG1, LYVE1, MAST2, MLANA, MRPL41, MUS81, MYO18A, NASP, NDC1, NELFB, NLGN1, NOTCH1, NOXA1, NSMF, OVOL1, P2RX5, PARS2, PHLDA2, PIK3R3, PMPCA, PNPLA7, POMGNT1, PRDX1, PROK2, PRR16, PTCHD4, QSOX2, RNF141, ROBO2, RPS6KA2, RUNX1T1, SCP2, SCYL1, SEC16A, SF3B2, SHQ1, SLC25A45, SLC29A2, SNAPC4, SPAG5, SPDYC, SSH2, STPG3, TCEANC2, TEKT1, TMEM41B, TOR4A, TRAF2, TSPAN1, TTC22, UPP2, YIPF1, ZMYND19, ZNRD2
Column: 41380_2022_1828_MOESM2_ESM.xlsx-ST12-Supplementary_Table_12_Genes_implicated_in_SD_via_positional_or_chromatin_interaction_from_SNPs_associated_with_SB_with_p-value_less_than_5_x_10-6
Caption: relevant codes. The diagnosis codes used to define SA are provided in Supplementary Table **S1**  Supplementary Table

Genes (98): ACVR1, ADM, ALDOC, AMPD3, ANKRD13B, ARRDC1, BATF2, BRD10, CACNA1B, CARD9, CBX7, CCDC39, CDC42EP2, CDCP2, CDH12, CFL1, CORO6, CPT2, CTNS, CYB5R5, CZIB, DNAJC19, DNLZ, DPH7, EHBP1L1, EHMT1, EIF4E3, EIF4G2, ENTPD8, ENTR1, ESR1, EXD3, FAM89B, FBXO39, FRMD8, FXR1, GAL3ST3, GLIS1, GPBP1L1, GPR27, GPSM1, GRID2, GRIN1, INPP5E, IRAG1, LYVE1, MAST2, MLANA, MRPL41, MUS81, MYO18A, NASP, NDC1, NELFB, NLGN1, NOTCH1, NOXA1, NSMF, OVOL1, P2RX5, PARS2, PHLDA2, PIK3R3, PMPCA, PNPLA7, POMGNT1, PRDX1, PROK2, PRR16, PTCHD4, QSOX2, RNF141, ROBO2, RPS6KA2, RUNX1T1, SCP2, SCYL1, SEC16A, SF3B2, SHQ1, SLC25A45, SLC29A2, SNAPC4, SPAG5, SPDYC, SSH2, STPG3, TCEANC2, TEKT1, TMEM41B, TOR4A, TRAF2, TSPAN1, TTC22, UPP2, YIPF1, ZMYND19, ZNRD2
Column: 41380_2022_1828_MOESM2_ESM.xlsx-ST12-Unnamed_1
Caption: relevant codes. The diagnosis codes used to define SA are provided in Supplementary Table **S1**  Supplementary Table

Genes (99): ACVR1, ADM, ALDOC, AMPD3, ANKRD13B, ARRDC1, BATF2, BRD10, CACNA1B, CARD9, CBX7, CCDC39, CDC42EP2, CDCP2, CDH12, CFL1, CORO6, CPT2, CTNS, CYB5R5, CZIB, DNAJC19, DNLZ, DPH7, EHBP1L1, EHMT1, EIF4E3, EIF4G2, ENTPD8, ENTR1, ESR1, EXD3, FAM89B, FBXO39, FNDC3A, FRMD8, FXR1, GAL3ST3, GLIS1, GPBP1L1, GPR27, GPSM1, GRID2, GRIN1, INPP5E, IRAG1, LYVE1, MAST2, MLANA, MRPL41, MUS81, MYO18A, NASP, NDC1, NELFB, NLGN1, NOTCH1, NOXA1, NSMF, OVOL1, P2RX5, PARS2, PHLDA2, PIK3R3, PMPCA, PNPLA7, POMGNT1, PRDX1, PROK2, PRR16, PTCHD4, QSOX2, RNF141, ROBO2, RPS6KA2, RUNX1T1, SCP2, SCYL1, SEC16A, SF3B2, SHQ1, SLC25A45, SLC29A2, SNAPC4, SPAG5, SPDYC, SSH2, STPG3, TCEANC2, TEKT1, TMEM41B, TOR4A, TRAF2, TSPAN1, TTC22, UPP2, YIPF1, ZMYND19, ZNRD2
Column: 41380_2022_1828_MOESM2_ESM.xlsx-ST12-Unnamed_8
Caption: relevant codes. The diagnosis codes used to define SA are provided in Supplementary Table **S1**  Supplementary Table

Paper: PMC9908547
